Gene lists read by software from the paper's tables and supplementary files (Rummagene). Names were converted to human gene symbols, whatever the organism studied; row order is not kept.

Genes (7): CCL20, ENG, ICAM1, IL6, NOS3, TNFAIP6, VHL
Column: cells-10-02313.nxml--Gene
Caption: measured. The samples were assessed in triplicate. Primers used for qPCR are shown in **Table 1**  Primers used for q-PCR assays18SENGVHLNOS3CCL20IL1βIL6ICAM1TNFAIP6

Paper: PMC8465092
